Paper: PMC8897766
Source: Rummagene, which extracts columns of genes from supplementary tables. Genes are given as human symbols even where the study used another organism, and not in the table's order.

Column: 12985_2022_Article_1764.nxml--Target_gene
Caption: primers of RT-PCR were designed using PrimerQuest Tool. The sequences of primers for β-Actin, RUNX**1**  Primers used for qPCRβ-ActinRUNX1IFNB1ISG15MxATRAF3RIG-IMAVSTBK1IRF3STAT1PR8-NPPR8-M
Genes (10): IFNB1, IRF3, ISG15, MAVS, MX1, RIGI, RUNX1, STAT1, TBK1, TRAF3
